Paper: PMC11909146
Source: Rummagene, which extracts columns of genes from supplementary tables. Genes are given as human symbols even where the study used another organism, and not in the table's order.

Column: 41420_2025_Article_2357.nxml-Table_1-Type_of_regulation
Genes (21): CUL4B, PAGR1, MDM2, FOXO1, SOX9, BRD4, JDP2, TRIM26, TRIB2, ATF4, CEBPD, SP1, NCOA1, MYC, CTCF, STAT3, SIAH2, TET3, PUM2, MAX, CREB1
